Paper: PMC11181094 (part 2 of 2)
Source: Rummagene, which extracts columns of genes from supplementary tables. Genes are given as human symbols even where the study used another organism, and not in the table's order.

Column: pnas.2320867121.sd01.xlsx-Dataset_S5-Gene_names
Genes (196): ACAP3, ACOX1, ADRM1, AGFG1, AHNAK, AMOTL2, ANKHD1, ANKRD17, ANKRD33, ANO7, ARHGAP23, ARID3B, ARMC9, ARNT, ATF1, ATF7IP, ATXN2, ATXN2L, BAG3, BPTF, BRD4, BRD8, CALU, CANX, CAST, CBL, CDK8, CDKN2AIP, CENPF, CHD8, CKAP5, CLIP1, CNOT1, COL4A3, CORO2B, CPNE7, CREBBP, CRTC2, CUL4B, DIDO1, DIP2B, DMAP1, DOP1A, DYSF, EIF4G1, EIF4G3, ELF2, ELMOD2, EMSY, ENAH, EP400, ESS2, FAM193A, FHOD3, FIP1L1, FNBP4, FOXC1, FOXK1, FRAS1, GAA, GATAD2A, GATAD2B, GMEB2, GORASP2, GOT2, HCFC1, HECTD1, HELZ, HGS, HNRNPU, HOXA5, HUNK, IRF2BP1, IRF2BP2, JMJD1C, KDM3B, KIF20B, KMT2D, LAMB1, LARP4B, LDB1, LIN54, LPP, MADD, MAN1B1, MAP4, MAT2A, MED13, MED16, MEF2D, MGA, MKI67, MLH1, MORC3, MRTFB, MTMR6, MYRIP, NCOA5, NCOA6, NCOR1, NCOR2, NDRG3, NEU4, NFRKB, NFXL1, NR3C1, NRBP1, NUB1, NUFIP2, NUP153, NUP188, NUP214, NUP62, NUP93, OGA, PABPC4, PCF11, PCNP, PDLIM5, PDLIM7, PHACTR4, PIAS2, PKN1, PLEKHA5, POGZ, POU2F1, PRDM15, PRKCSH, PRRC2B, PRRC2C, PUM1, QSER1, RANBP2, RBM14, RBM27, RNF212, RPL37, RPLP0, RPLP2, RPS2, RPS3, RRP1B, SALL2, SAP30BP, SASS6, SBNO1, SCAF8, SEC23B, SEC24A, SEC24B, SEC24C, SETD1A, SH3RF1, SMG7, SNAP91, SON, SOX13, SOX2, SPEN, SPINT1, SPTBN1, SRCAP, SRRM2, SUGP1, SYNJ1, TAB1, TAB2, TAF10, TAF1C, TAF4, TAF6, TIPIN, TLE3, TLE4, TMED7, TNRC6A, TOMM6, TOX4, TPR, TRAPPC8, TXLNA, TXNDC5, UBAP2, UBAP2L, UBQLN2, WNK1, YEATS2, YIPF3, YTHDF1, YTHDF3, ZFR, ZHX1, ZNF562, ZNF676, ZNF732, ZYX

Column: pnas.2320867121.sd01.xlsx-Dataset_S6-Gene_names
Genes (141): ACOX1, ADRM1, AGFG1, ANKHD1, ARHGAP23, ARID3B, ATF1, ATF7IP, ATXN2L, BPTF, BRD8, CANX, CAST, CBL, CDKN2AIP, CENPF, CKAP5, CLIP1, CRTC2, CUL4B, DIDO1, DMAP1, DOP1A, EIF4G1, EIF4G3, ELF2, EMSY, ENAH, FHOD3, FIP1L1, FNBP4, FOXC1, FOXK1, GAA, GATAD2A, GATAD2B, GMEB2, GORASP2, HCFC1, HECTD1, HELZ, HGS, HOXA5, HUNK, JMJD1C, KDM3B, KIF20B, LAMB1, LARP4B, LDB1, LIN54, LPP, MADD, MAN1B1, MAP4, MED13, MED16, MEF2D, MGA, MKI67, MLH1, MYRIP, NCOA5, NCOA6, NCOR1, NCOR2, NDRG3, NEU4, NFRKB, NFXL1, NR3C1, NRBP1, NUFIP2, NUP153, NUP188, NUP214, NUP62, NUP93, OGA, PABPC4, PCF11, PDLIM5, PDLIM7, PKN1, PLEKHA5, POGZ, POU2F1, PRDM15, PRKCSH, PRRC2B, PRRC2C, PUM1, QSER1, RANBP2, RBM14, RBM27, RNF212, RPLP0, RPLP2, RPS2, RRP1B, SALL2, SAP30BP, SASS6, SCAF8, SEC24A, SEC24B, SEC24C, SETD1A, SMG7, SNAP91, SON, SOX13, SOX2, SPEN, SPTBN1, SRCAP, SUGP1, TAB1, TAB2, TAF4, TIPIN, TLE3, TLE4, TNRC6A, TOX4, TPR, TRAPPC8, TXLNA, TXNDC5, UBAP2, UBAP2L, UBQLN2, WNK1, YTHDF1, YTHDF3, ZFR, ZHX1, ZNF676, ZNF732, ZYX
